Paper: PMC9558266
Source: Rummagene, which extracts columns of genes from supplementary tables. Genes are given as human symbols even where the study used another organism, and not in the table's order.

Column: Table_1.DOCX-0-Upstream_Regulator
Caption: between PD and PD-Q rats in liver and retroperitoneal fat tissue is shown in **Supplementary Tables 1A,B**  Click here for additional data file
Genes (6): ADIPOQ, NOS2, NR4A1, PPARG, PPARGC1A, TP53
